Source: Rummagene, which extracts columns of genes from supplementary tables. Genes are given as human symbols even where the study used another organism, and not in the table's order.

Genes (13): CTSB TMPRSS11D TMPRSS11E TMPRSS11F TMPRSS12 TMPRSS13 TMPRSS15 TMPRSS2 TMPRSS3 TMPRSS5 TMPRSS6 TMPRSS7 TMPRSS9
Column: DataSheet1.xlsx-Supplementary_Table_5-Unnamed_1
Caption: Click here for additional data file

Paper: PMC10750251
